Source: Rummagene, which extracts columns of genes from supplementary tables. Genes are given as human symbols even where the study used another organism, and not in the table's order.

Genes (16): IFI27, CXCL10, IFNG, CXCR1, FCGR1A, SLC11A1, IL10, ACTB, B2M, CD14, FCGR2A, STAT2, CCR3, PPIA, IFI35, STAT1
Column: pntd.0005123.s008.docx-0-Symbol
Caption: 6000 instrument (Corbett Life Science, Valencia, CA, USA) using a set of designed primers (**S1 Table**)  Primers used in Quantitative Real Time-PCR analysis.F—forward; R—reverse.(DOCX)  Click here for additional data file

Genes (156): BTN3A3, MORF4L1, SH3BGRL, SMC3, RPL35A, HSD17B4, STK38, DPP9, TAGAP, PSMA3, DOCK2, RPL30, LARP7, RPS6KA3, SPCS1, XRN2, TMEM123, SMG1, IARS2, COMMD6, CDV3, BCL11B, MARF1, TOP2B, ATP5PO, CRKL, EIF5, ST6GAL1, XAB2, RPS25, COPB2, PRRC2C, VPS9D1, SMARCD3, C6orf62, ARID1A, PSMC6, PSIP1, HNRNPH1, IK, CCND2, CCT8, ME2, PSMG2, PNRC2, CTCF, GTF3C6, RHOT2, TMED2, HMGN2, OXSR1, WBP11, EIF4A3, ECH1, DYRK1A, CCDC117, SSR2, RPL17, APOBEC3G, PTGER2, RPL36AL, MRFAP1, ARCN1, DNAJB1, WSB1, ASH2L, ALYREF, DDX21, DUSP3, TADA3, HNRNPM, GPBP1, BZW1, SRP54, ANKRD33, PDIA6, GDPD3, MDH1, TSPYL1, ANKMY1, LYZ, HNRNPA2B1, DHX15, CLK1, PRDX3, NAP1L1, DCK, UGP2, NSA2, NUCLEOLIN, HNRNPA0, MYC, SPSB2, ETS1, RPL13A, IL6ST, VARS1, KIF1B, NDUFB6, RPL39, MMADHC, SF3B6, NDUFB4, ANXA7, SSB, RPS20, S1PR1, HNRNPL, GOLPH3, TRMT5, VIM, ACTR10, MAPRE1, RBM4, KHDRBS1, ACO2, PABPC1, MRPL20, DHX40, BMAL1, CMPK1, RPL31, RPSA, G3BP2, RAB29, RPS18, SF3B1, RPLP0, GLRX3, PGAM4, KLF13, RPL27A, MORF4L2, ACTR2, EIF4B, PPP1CA, HERPUD1, RPL21, YWHAZ, GSTO1, RPS6, PAFAH1B1, RBL2, RPL12, EIF3F, LPIN2, RPS3, HNRNPK, XRCC5, PPIA, SON, ZNF512, STAG2, RPL19, PCBP1, HNRNPAB
Column: pntd.0005123.s006.xlsx-Sheet1-Supplementary_data_2_Gene_modules_identified_with_WGCNA
Caption: and/or pathway maps described in Table 2; genes composing specific modules are detailed in **S2 Data**  Co-expression gene modules identified by WGCNA.(XLSX)  Click here for additional data file

Genes (684): SLC25A28, MTA1, EPN1, SAE1, OCIAD2, SUMF2, ATOX1, RPS3A, BZW2, NIPAL3, TOMM34, DDT, GTPBP6, S100A4, GGA2, ITPR3, CD81, CBX6, ITPA, PPP3R1, RNF19B, LUC7L, RPL5, EZR, CHCHD4, SLC18B1, MRPS11, SF3A3, ARPC4, SNF8, NAA38, NDUFB9, BUD23, EMD, TSR3, RPS14, ARL2, SAFB, ARGLU1, TXNDC17, C5orf15, DPM3, C1orf52, MRPL52, TSLIG3A, TMEM156, C2CD5, NUP43, CUTA, LIME1, AK3, IRF1, SSR4, TXLNA, TMEM79, OSER1, UBR2, RPUSD4, HSPA1A, TMED3, DFFA, LSP1, ZFPM1, SNRPD2, SERINC3, PLEKHB2, FANCG, EXOSC6, SP2, ZDHHC6, GALT, RPL13, SIVA1, FIBP, CETN3, PHRF1, GNL1, SEC61A1, KAT2A, HMGXB3, RPP40, SH3GLB1, LETM1, ARPC5L, UXT, PCID2, RBM14, LSM4, ARMC10, EXOSC1, PARK7, FGL2, RPS29, ARPC1B, ANXA2R, RPS10, BNIP3, DUS2, SRRT, ALDOA, NARS1, RPL10A, DCXR, POLR2J3, CIAO2B, IL11RA, MRPL45, PREB, APOBEC3D, CD48, FAM107B, YIF1A, CDC42SE2, THEM6, TM2D1, CCNQ, EEF1B2, ASNS, METAP2, RRP36, PARP8, LY9, ACAD9, DPP7, CLCN7, ECHS1, STK26, TMEM141, CHST12, C19orf38, WASF2, RFTN1, MRPL17, ASPSCR1, BAX, TRAF5, RPL15, CSTB, DDX47, TMEM218, SRSF6, SLF2, COA1, ANAPC11, NUDT2, WDR4, CCDC12, POLE3, EIF4A2, LRP10, CNOT3, BCAS4, SLC2A6, TAF6L, IMP3, NSMCE1, PTS, TRAM1, SPCS3, IGLL1, SUZ12, HADHA, MRPL43, THOC2, C1orf50, MRFAP1L1, RABL2B, RNGTT, SMARCD2, EVL, STYX, CD96, EMC6, RPS6KB2, NFATC2IP, BRK1, PGRMC2, EEF1G, LEMD2, ETFB, SRC, WIPF1, CASP2, REXO4, PIAS4, NDUFB8, SLC30A5, MRPS17, RPAIN, BRD9, RHOA, PET100, RPA2, ACSL5, NOP53, DYRK4, NSMCE2, H4C3, TRA2B, CHMP4A, RWDD1, HARS1, NPM3, CD7, LSM7, INTS1, REX1BD, NICN1, MRPL13, NXT1, NCOA3, CNPY2, CAPS, HLA-B, ZNF302, ATP5ME, HIGD2A, TMEM134, MRPL22, ARL6IP5, TP53I13, PNKD, TUBGCP6, GPX7, MZB1, NAT10, MAT2A, NICOL1, ZDHHC8, MRPS31, GLE1, CRIP1, SLTM, ATP13A1, TRIB3, DHX37, UBQLN4, LGALS9, RING1, ATP5MC1, CHLSN, SLU7, PLEK, CRELD2, MATK, TPP1, SIL1, LRRK2, VPS36, TMEM259, SPOUT1, DDX55, TIPE1, GRN, STOML2, SARNP, MCRIP1, COA3, HDHD5, TFAM, PTPN11, MRPS12, SLC22A4, PRORP, PPM1G, MTFP1, NDUFAF8, OXR1, HIRIP3, OPA3, UBA7, ORC5, ERGIC3, CHCHD5, HSP90B1, UQCC5, RPL23, CCDC92, NAXE, VPS51, OXLD1, PRDX4, POLE4, ATP5IF1, BUB3, KCTD20, COA5, ZRANB2, TMEM258, ZNF581, CHTOP, CPSF4, CDC16, WASHC1, PLD6, TIMCC, HNRNPUL2, POLR3GL, DIDO1, ZSWIM1, DIS3L, NMRAL1, ADSL, TAPBPL, OGT, TMX1, BOP1, ADD3, MED16, DCAKD, ZFP90, RPL29, NFKB1, CASC3, URI1, FLNA, RASSF7, UQCC2, KRTCAP2, BRD2, POLR2H, IFNLR1, NDUFA7, SINHCAF, CXCR2, VPS16, CD99L2, FBL, SLC39A3, NUDT18, SLC25A6, UBAC2, SSNA1, SDHAF3, ILKAP, SUGP1, C19orf53, HLA-F, TUG1, LSM1, SMS, DMAC1, SDF2L1, TMEM106C, GATAD2B, POLR2F, ATXN7L3B, NHERF1, CCDC28B, GPN2, AP1M1, CTC1, SERPINB1, NEK8, PIN1, SRP9, MYDGF, ZMAT5, SLC4A7, PRKD2, GLRX, KLHDC3, FAM53B, HDHD2, ALKBH7, ABHD14B, ANTKMT, MARK2, UQCC1, CTNNA1, TRANK1, MTMR3, PPP1R18, PSMD8, RUSF1, ELP6, SLC25A19, HLA-DMA, CDC42, DGCR6L, FAU, TRAPPC2L, GPAA1, BMS1, RCC2, TBC1D10C, GSE1, CLNS1A, PMM1, RPS7, ZNF511, CNOT11, DEXI, UBR4, SDHAF1, RPL27, MRPS18A, ATG3, SNRPG, NOL6, BCKDHA, CNIH4, ASGR2, ARHGEF1, KDM2B, NDUFS3, SUB1, SPG7, RPS15A, PARD6A, WDR54, CMC2, UBE2Q2, LTA, LCMT1, CDK10, CYLD, MMD, C19orf12, FTH1, LYSMD4, MATR3, MED22, TIMM22, AURKAIP1, MRPS26, WDR75, ATP6V0E2, WDR18, PGRMC1, BOD1, EEF1D, TAPBP, PAQR8, IMP4, DNLZ, TMEM126B, AFTPH, ZDHHC16, MRGBP, EXOSC7, BTAF1, COMTD1, MANF, CCDC102A, TSPAN31, ZNF593, SRM, PTPRC, PUS1, ZFAND2A, CYBA, TRIAP1, NBDY, CNST, PAF1, SS18L2, DBT, FAF2, ADRB2, TOMM22, SET, DNPH1, NMRK1, LTO1, NDUFB7, SLAMF6, FKBP11, TSC22D4, JUN, METTL26, DPAGT1, CENPB, PAXBP1, CD247, NEMP1, NUCKS1, TEX264, TRIB2, ADISSP, MMP23B, MAP3K7CL, FAAP100, MPC1, COPE, BSDC1, RSL24D1, NRDC, RP9, UQCRQ, SEC14L1, RPUSD2, LSM2, MRPL38, EIF2D, PDXP, RFX7, HNRNPD, GTPBP3, SGF29, RASGRP1, DAGLB, SNRPC, PDCL3, TMEM256, ARL6IP4, MCUB, MLLT6, NAA20, PTPN4, CARD11, GAMT, SLC41A3, CLDN15, RPN2, ANAPC4, POLD2, RPL24, FLT3LG, CCDC32, GPS1, SRPRB, SPSB3, CBX3, FTL, NENF, TSC22D1, NDUFA8, CRTC3, MFGE8, NSMF, SHMT2, TRAPPC6A, PPP2R2A, SUGP2, TOMM7, GIMAP1, TCF25, SMIM19, TAF1C, BRAT1, RPL26, MRPL37, NDUFS7, RPL35, EWSR1, DIMT1, CAVIN2, MXD4, EIF3A, ZMYND11, SSU72, PPP1R35, ICOS, ARRB2, ZNF688, SPNS1, PYM1, SNRPF, CTSD, SLC2A8, CD37, POLR2I, SMUG1, CIB1, SSR3, MGMT, F13A1, AKR7A2, CPSF1, MTLN, WDR1, UBXN4, TOMM40, MGRN1, LEMD3, PTPN22, TACO1, ZNF266, CMTM8, TMEM238, NT5C, RPL28, ATP6AP1, TCEAL8, PIGU, PPCS, PIEZO1, C12orf57, PHB1, HACD3, ASB1, KDM1A, SLC44A1, NCF1, WDR82, TYSND1, TALDO1, HIBCH, NCBP2AS2, JOSD1, IRS2, OS9, TUBB1, SKAP1, RNF7, PAFAH1B3, OSTC, SLC26A6, RNF115, TIAL1, EIF3E, HDDC2, SRXN1, WDR83OS, DIABLO, CCDC90B, NAA10, RPL14, SORT1, CORO1C, DYSF, RFLNB, CDR2, DPH5, MAPK13, MIS12, ISOC2, ZNF526, ROMO1, ZNFX1, NOL11, PHF5A, NDUFC1, ALG5, MICB, SEC11C, HLA-DMB, RALBP1, TIMM8B, BBX, YWHAE, SNU13, LAMTOR2, DGUOK, MIF, DMWD, ZFAND3, SHISAL2A, GRWD1, SYTL1, ZNF689, ILF3, OAZ2, DNAJC8, GLG1, SFXN4, DARS1, VAMP8, TMEM50B, CCNB1IP1, ATG16L1, CORO1A, EIF2B5, NME3, ZNHIT3, BOLA2, DCTPP1, ZBTB3, KANSL2, KHSRP, RBM15, EFR3A, NOC3L, ABCB9, STXBP2, RUFY1, MRM3, CD69, JCHAIN, ACADM, HDAC1, NOP58, MAP1S
Column: pntd.0005123.s006.xlsx-Sheet1-Unnamed_1
Caption: and/or pathway maps described in Table 2; genes composing specific modules are detailed in **S2 Data**  Co-expression gene modules identified by WGCNA.(XLSX)  Click here for additional data file

Genes (1060): FLOT2, LTBR, UNC93B1, RGL4, ST6GALNAC2, CYBB, HAL, MPZL1, CYRIB, TMEM121B, CDC25B, CRISPLD2, DIP2B, MTA2, CXCR4, RAB5C, SHOC2, ACSL4, ABTB1, TBC1D24, SLC40A1, APAF1, CPNE3, COX6C, OSBPL8, EFHD2, SPAG9, NCF2, TMEM164, ELL, ZNF746, TMEM167B, H3-5, CREBBP, BEST1, LMBRD1, CTDSP2, KIAA0513, ATG2A, CYB5R4, CTBS, REXO2, UBA1, RGL2, RCSD1, ITK, NOP56, RRAGB, SVIL, RALB, FUT7, STAT5A, LRRC25, SH2B3, RAB5A, SLC15A4, PADI4, NCOA1, RNF130, CREBRF, OSTF1, FLI1, PAK2, PRKCB, TSPAN17, ETS2, CSRNP1, TRAPPC14, RUBCNL, PDLIM7, ST3GAL4, PXN, CAMLG, TRPM6, MAPK3, PGD, PTGS2, DEF8, NLRP12, LITAF, SF3B5, ZNF467, DGAT2, NFIL3, TLR5, CAST, ZNF428, OGFR, CD53, COP1, GLB1, STK17B, F11R, BCLAF1, PLAUR, RIN2, FBRS, SARAF, LOC728392, ALOX5, GTF3A, STAT5B, IRF2BPL, MARCKS, FDFT1, NUP214, IER5, SBK1, GCA, ATP6V1B2, MBD6, MNDA, RERE, SLC25A42, MSL1, SLC43A2, CLEC4A, MAST3, THEMIS2, DUSP1, ITPRIP, CPQ, TADA2B, EAPP, PYHIN1, MYD88, PCNX1, ZNF185, CDS2, TBC1D14, GNA15, GLT1D1, BTG1, FRAT2, KLRD1, CSF3R, ZNF385A, DHX34, RAN, LYN, CDA, NFKB2, SNRPA1, IP6K1, ALOX5AP, CD3D, IFNAR1, CD1D, RAB11FIP1, TMEM43, CAP1, ERGIC1, TNFRSF8, ZFP36, SNX10, RBPJ, MOSPD2, CNPY3, PPP2R5A, APOBEC3F, ATP5PF, XPO6, NUMB, TBXAS1, SLC15A3, TKT, MRPL11, RPL9, AP5B1, B4GALT5, CIRBP, NCF4, HK2, SLC16A5, CYC1, ITGAM, RNF13, PVRIG, VAMP3, EMP3, PGM1, ANXA2, PRKAR1A, ENTPD1, SLC27A1, EXTL3, DPEP3, RNASEH2C, RCBTB2, CD46, STK40, WBP1L, LILRA2, CHI3L1, RASSF5, IL6R, PAK1, IFI16, SMAP2, ATP6AP2, STAT3, ZYG11B, TSSC4, TIMP1, PLEKHF1, SMN1, ELMO1, VENTX, MACROH2A1, CIRSR, KIF20B, IRAG1, BOLA3, PTPRE, MXD1, NAAA, EMILIN2, NKG7, BST1, NUDT1, KLHL21, DGLUCY, PAXX, FCHO1, TIMP2, COXFA4, GAS7, SARS2, SFMBT2, TNFRSF10B, UNC119, CALM2, PRAM1, STX11, MCOLN2, MS4A7, CANT1, AMD1, RFX1, MMP25, RPS27L, HSPB1, TMEM170B, SIRPA, TAGLN2, TXNRD1, ACTN1, SNN, CD27, INKA2, RAC1, SOD1, FRMD8, CSF1R, GNAI2, SEMA4B, SDCBP, KBTBD2, MYG1, PPFIA1, GRB2, LAGE3, RAPGEF2, TSC22D3, PELI1, CD55, NDUFA3, TBL1X, JPT1, CDKN1C, ITGA5, KPNB1, JAML, ROPN1L, H2AC6, TLE4, TMEM184B, SULF2, CEBPD, PELI2, IFITM2, FCGR3B, FKBP1A, DENND3, MCM7, VPS8, PLCG2, PLEKHO2, PLEKHG3, AIP, LILRA6, NCSTN, GASK1B, IFNGR2, CSNK1D, HINT1, RBP7, TMEM91, SIGLEC5, BBLN, TACC1, KCNJ15, TYROBP, B9D2, CMIP, GPR18, CCR1, RAF1, APOBR, NIN, CD33, PFKFB3, CPPED1, TENT2, LILRB2, NDUFA12, UBC, TCIRG1, ARHGAP26, P2RY13, WHAMM, SRPK1, RGS18, S100A11, C1QBP, HAPSTR1, TRIM25, COX7A2, GSK3B, OSBPL1A, RINL, KDM3B, MLF2, CTSH, TSEN34, PPP1CB, PLAAT4, WLS, RNF135, CXCR1, GNG10, COQ10A, ASGR1, RGS2, PROK2, RAB27A, CYBRD1, RALGDS, FBH1, CXorf38, FAM170B, TFEB, MS4A6A, DAZAP2, MDH2, KCNJ2, TFRC, PI3, IL1B, THEMIS, PPT1, SPI1, VASP, ITGAL, ARHGAP25, HEXB, ADA2, TRIOBP, TM9SF2, PFKFB4, GBA1, NEDD9, FLOT1, RBIS, CEP63, SLC67A1, MARCHF7, SLPI, PGGHG, CD8B, SORL1, ZDHHC18, TGM3, ST6GALNAC6, MAP3K2, DESI1, EDEM1, MAP3K5, VSIR, LMO2, AIDA, IL17RA, CDK19, MAP2K1, SLA, KATNIP, ITGB7, SAMD3, AKR1A1, HS1BP3, ARF3, TMBIM6, CSK, CNEP1R1, FFAR2, CHSY1, PREX1, NDUFAB1, MAFB, CXCL8, PIGB, TMEM14B, ATP6V0A1, ITM2B, SLC71A2, COX7C, FCER1G, ICAM3, RPS6KA5, CUX1, YWHAB, FCGRT, TMX4, USP10, FBXL5, GAB2, MRPL27, G6PD, DPYSL2, CKS2, GNB2, HMGCR, FNIP1, MBOAT7, MRPL51, NACC2, LACTB, ATG16L2, PPOX, UBN1, UBXN2B, ARHGAP15, RYBP, BIN1, MANBA, SNRNP25, ADGRE2, WTAP, PLCG1, TMEM71, FPR2, TREML2, IFRD1, CD58, TACC3, PELO, C10orf105, COX7A2L, MRPL54, PCNT, YWHAQ, FCER1A, IMPA2, BICD2, RILPL2, GZMA, RAB31, STX3, PRCP, HINT2, TRIM8, RNH1, CYB5A, MSN, ZBTB34, COX17, PTPN12, ELOVL5, CPVL, RESF1, UBL5, IRAK3, EVI2A, FYB1, PBX2, ARID3A, ARSD, CAB39, CA4, LILRA5, EFCAB14, STK10, ETV6, SYTL3, POLR2A, TGFBR2, USP3, HSD17B11, CYP4F3, UROS, TNFAIP2, HIGD1A, GALK1, ACAA1, CYP1B1, VCAN, F2RL1, LCK, EHBP1L1, BANP, ALPK1, ST8SIA4, RRP12, PIK3CD, IQGAP1, CHST7, ELOVL6, FAM217B, PECAM1, SLAMF7, CD6, PAN3, NABP1, PHC2, NINJ1, AP3B1, ANTXR2, HECA, CHST15, TLE5, SCPEP1, MOB1A, ATP1B3, VPS37C, RMI2, SEC61G, KLF11, IMPDH1, VNN2, NT5C2, GK, CELF2, CMTM6, MBP, PLIN3, CCT3, RAB7A, FAR2, TOX2, DUSP6, CEBPA, PHF21A, CRLF3, ARPC5, SELL, MRTFA, NSFL1C, NAMPT, MRPS16, MT1F, ALPL, QSOX1, RAB8A, CARHSP1, PTEN, TRAK1, KLF6, OST4, MRPL41, TIMM23, SNX27, CARD9, PLPPR2, NDEL1, SLC49A4, VPS37B, PCSK7, EIF5A, NDUFA2, TLE3, KLHDC4, NDUFS8, CTSS, TLR4, NPC2, DYNLT2B, ACOX1, IGSF6, NUAK2, RIN3, CD82, DCP2, PYCARD, TMEM9B, COTL1, SNRK, AQP9, BAZ2B, SH2D1A, APH1B, DNASE1L1, ATF6, GAA, AKNA, CAMKK2, MAP3K3, ADM, CNOT8, PLXDC2, SERPINA1, ANAPC13, MSRA, CD3G, SNX2, NFKBIA, NR1H2, PIM3, DENND5A, PPP1R16B, NDST1, CIDEB, BAZ1A, RAB32, GHRL, NPTN, CD8A, CFP, ZYX, PUM2, ADGRE3, SUPT4H1, IRAG2, COQ8A, CENPV, MYH9, RTN3, PGAP6, JMJD1C, CDC123, PPA1, MRPL14, LPAR2, DHRS13, CPD, ZNF641, RNASE6, GPR162, GPSM3, RANGAP1, TRIM33, ADA, USP32, SERPINA10, PJA2, JUNB, RASSF2, TST, ZNF106, IFI27L2, ACTN4, AIF1, PANX2, BRI3, TOR1AIP1, TP53INP1, SH2D3C, STK16, SF3B2, PACS1, APLP2, NDE1, FEZ2, YBEY, PDE4B, ASAP1, ABCG1, RXRA, PFDN5, NFYC, STK4, LRCH4, AOAH, ZNF217, MAN2B1, TNFRSF1B, RNASET2, C1RL, MAP4K1, PTTG1IP, DHRS7, MCL1, P2RX1, GLIPR2, NFE2L2, EVI2B, IFI30, AGTPBP1, RNF149, ATP6V0B, HCK, PSAP, LCP1, ZMIZ1, RHOG, TXNIP, GABARAPL1, NAGK, PLP2, SELENOS, THOC7, FAM3A, PCMTD1, DNAJB6, APBB1IP, FLII, WAC, ATP5MF, ULK1, ZDHHC7, BATF, TTYH3, CD4, GNA13, FRAT1, DOCK11, MAPK1, SRP19, LAT2, DGCR2, TMUB1, TCAF1, GMIP, LBHD1, OSBPL2, CRK, MAP3K1, RPS6KA1, LAMP2, SIPA1L2, EIF4E3, SHTN1, BIRC2, DICER1, DIAPH1, APOBEC3A, CXCL16, SBNO2, APMAP, DENND2D, CBL, CD52, GFI1, TSEN54, ANPEP, GZMH, GLIPR1, ZAP70, ZFAND5, VPS4B, DYNLL1, ARHGAP1, TLR8, CD86, ABHD5, PAPOLA, C12orf75, SAMM50, MSMO1, IFNGR1, SLIRP, NADK, DOCK5, NDRG1, EIF3K, DNTTIP1, BASP1, IL12RB1, TLR1, SCAP, SH3KBP1, RNF38, CD93, MIDN, LMNB1, FPR1, SSH2, DUSP18, MTARC1, HLX, ACSS2, BTN2A1, DEDD2, MT1X, SKAP2, FCN1, FSCN1, ADGRE5, RNPEP, PTPN6, SEMA4A, ITGB2, RNF24, NDUFA13, PRKCD, MYO1F, HBP1, RNF44, ALDH2, SIPA1, TGFBI, RBM47, PISD, S100A6, CDC42SE1, ADGRG3, LILRA3, CKAP4, E2F3, ZNF438, TREM1, TOMM6, MEFV, HSDL2, CCNJL, PPP4R1, PTBP3, C5AR1, RTF2, PILRA, ATP6V0D1, SYK, PTPRCAP, PLXNB2, LAT, RIPOR2, RTN1, ACSL1, MME, CDC42EP2, POTEF, CD14, ITPK1, ATG7, OSCAR, AK1, ELF1, SELENOW, CREB5, NDUFB2, CNBP, HCLS1, CYTH4, SLC7A7, TMEM154, TIA1, MAEA, DDX3X, KDM6B, SLC12A9, DBI, GNAI3, HMGA1, MYADM, PLBD1, SELENOF, B4GALT3, IL21R, LAPTM5, PYGL, SIN3A, CYTIP, CHMP1B, PHF3, SUSD6, VMP1, NGRN, NLRP3, SLC2A3, CD300LF, GPR137, TTC38, AKIRIN2, CNN2, SCYL1, SPG11, MRPL36, MRPL23, MTMR10, HTATIP2, ZFP36L1, CYBC1, RRAGD, MAP7D1, NOD2, WAS, ERAL1, JARID2, RTN4, TBPL1, MGAT1, RPA3, EZH2, PIAS1, AKR1C3, BID, ITGAX, BCL3, LAMTOR3, SUMO3, CD68, FCGR2A, TPST2, XPC, REM2, FNDC3B, ZBED1, RIPOR1, STAMBPL1, COMMD1, FGR, SLCO3A1, CFD, CYP27A1, BNIP2, COX7B, PTP4A3, GNS, IGF2R, SLC25A44, TSPO, IL1R2, RAB8B, THOC5, MYLIP, FOS, SLC24A4, MSRB1, STAT6, PGS1, MAP2K4, PARP4, TOM1, SLC31A2, CD300A, SLC44A2, LRP3, SRGN, MAPKAPK3, MRPS15, PAIP2, RPS21, MTF1, NIBAN2, CHMP2A, ARAP1, ANKRD13A, RBM23, MAP1LC3A, PDK3, DPM1, ZNHIT1, LSM5, PFKP, HSH2D, LHPP, ATP5MG, LYST, DOCK8, RBMS1, PTAFR, NQO2, NUP88, TNFRSF1A, TMCC3, RNF144B, H3-3B, PACSIN2, ABR, LASP1, CCR2, HMOX1, NDUFV2, INPP5D, PRR13, CEACAM3, DDA1, SHKBP1, REPS2, SLC16A3, CST3, MYO9B, NRBF2, USB1, PDZD4, CHCHD2, SERINC1, NMT1, KAT8, MEGF9, PSMA6, SLC11A1, FOXN3, IL10RB, QPCT, MFSD6, RELL1, CD244, COX5A, MKNK1, PICALM, FAM53C, IL13RA1, SP3, CISD1, UQCRHL, ANXA3, CMTM2, ALDH1A1, PPM1F, URM1, NUTF2, NOTCH1, TGOLN2, CCDC34, DENND10, MOB3A, SOD2, TDG, ACAP2, NIBAN1, CEBPB, ATP6V1A, KAT6A, CHI3L2, LYSMD2, HAPLN3, CCDC167, YPEL5, LRG1, MRPL32, ELAPOR1, SP1, N4BP1, ARAP3, SZRD1, SLC19A1, SULT1A2, FBXO11, PPTC7, HLA-E, POLR2C, IQSEC1, ARHGAP9, PPP1R15A, UBTD1, PRMT2IP, SIRPG, NDUFB11, GSDMB, BCL6
Column: pntd.0005123.s006.xlsx-Sheet1-Unnamed_2
Caption: and/or pathway maps described in Table 2; genes composing specific modules are detailed in **S2 Data**  Co-expression gene modules identified by WGCNA.(XLSX)  Click here for additional data file

Genes (80): MX2, TOR1B, TRIM21, GADD45B, PATL1, PARP12, LY6E, TYMP, TNFSF10, NT5C3A, HELZ2, NUB1, RIGI, SQOR, IRF9, KIAA0319L, IFIH1, OASL, PIK3AP1, FAM8A1, OAS2, HERC5, ADAR, TRAFD1, IFIT3, SAMD9L, TXNDC12, IFIT5, PARP9, PHF11, CASP1, RSAD2, OAS1, PARP14, DYNLT1, CTSL, DHX58, TRIM22, IL1RN, OAS3, IFITM1, IFITM3, CASP4, SP100, HERC6, SAMD9, XAF1, GALM, IRF7, SCARB2, TMEM140, ISG15, IFI6, CARD16, TAP2, TNFAIP6, CHMP5, SLC26A8, SHISA5, IFIT1, SPATS2L, CMTR1, SP110, IFIT2, IFI35, RBCK1, DDX60L, MX1, STAT2, ZBP1, ISG20, EPSTI1, IFI44, ASPRV1, IFI44L, TDRD7, TNFSF13B, EIF2AK2, RTP4, SAT1
Column: pntd.0005123.s006.xlsx-Sheet1-Unnamed_3
Caption: and/or pathway maps described in Table 2; genes composing specific modules are detailed in **S2 Data**  Co-expression gene modules identified by WGCNA.(XLSX)  Click here for additional data file

Genes (649): CCL8, C9orf78, WWP2, ATP6V1D, YBX1, UQCRH, SASS6, SPRYD3, SLC35G6, OPTN, GPX1, CERT1, RIOK3, TRIM17, TRIP12, TNS1, F8A1, TARP, PPP1R13B, MTMR12, SSBP3, TMOD1, NOP10, SELENBP1, NUDT14, FAXDC2, JAZF1, HBG1, ITIH5, TOP6BL, ITLN1, KIR3DL1, DGKD, PDZK1IP1, RTF1, DUSP22, ADCK2, SELENOK, OCRL, AMY2A, ARAF, BABAM1, GPC6, RFNG, MED1, CTTN, MEGF10, FLCN, RBM38, WBP2, RGS19, ROPN1B, GPA33, TRAK2, RHOQ, POLR1D, SACK1F, DMRTB1, TYW1, VCF1, G6PC1, SNX11, GFUS, DPCD, PRDX2, EPHA8, PIK3R2, SLC25A45, GRK2, DMTN, CRLF2, BLVRB, FAM43A, ZNF586, BSG, TMEM145, TMEM198, LRATD1, LRPAP1, TCTA, KCNJ10, RPLP2, ETFA, LMNA, IST1, TRIML1, OGA, TMSB4X, RBX1, NCDN, PIM1, C1orf162, FECH, RANBP10, NAPA, PTPRA, DDR1, TPM1, CCNY, PRDX5, GYPB, SLC7A5, PPM1M, TMEM63A, CLDND1, NPL, ZC3HAV1, ANP32B, COQ6, PPME1, ZNF524, ARK2N, RNF11, HDAC7, TPD52L2, ACKR1, PTDSS1, TESC, UBALD1, FOXJ3, ATXN10, SLC35A1, RAD23A, EDEM2, TNRC6C, MROH8, RAB11FIP3, DSCAM, FURIN, HBM, RPIA, GMFG, PSENEN, SLC1A5, TMEM219, UBLCP1, RPS9, FGD3, CFHR2, KPNA1, GRINA, SLC2A1, RGCC, SMU1, EFNA4, RNF10, GATA1, SOX12, UBE2F, UBQLN1, ODC1, MPP1, SGSM2, PLEK2, ADORA1, FAM117A, DPM2, MTRR, USF1, IL32, DVL1, CCNDBP1, ST13, UBL7, UBXN6, PSD4, NOXO1, ZBTB44, CHRNA2, GPR153, STARD3, ZMAT2, TMCC2, NOL10, CD320, CETN2, OPRL1, ODAD4, OAT, MTX1, CNKSR1, CREG1, KLC3, LYL1, B3GALT4, EPHB6, PSME4, PNPLA2, AP2M1, PHOSPHO1, NCAM1, DHRS3, IRX1, GPX4, HBQ1, TRIM58, DHX29, SMIM10L2B, AGRN, MAP2K3, RENBP, OSBP2, ZBTB40, NT5DC3, TMEM183A, LGALS3, POC1B, MSH3, ASCC2, ADD1, APOBEC3C, FKBP8, ST6GALNAC4, SLC2A11, SPATA2L, TMEM120A, PGLS, P2RX7, ZNF674, BTK, ATP6V0C, USP7, RSRP1, H1-0, ANKRD9, RFXANK, SYT15, HSP90AB1, GMPR, SLC48A1, NLRX1, MED25, AP2S1, IRF3, RNF5, NCOA4, PPP2CA, SHARPIN, KLF1, AMFR, ZNF653, TSG101, SLC25A39, ZNF395, MNT, RUNDC3A, HK1, RRAGA, DENND6B, PSMF1, S100P, PABPC5, CNPPD1, YPEL3, CAMK1G, CCDC51, PDCD10, ERMAP, RNF14, TCEAL3, HAGH, PRNP, DNA2, MUC6, FIS1, USP4, ARL6IP1, CFAP410, MPPE1, H1-2, HBD, CALN1, MYL4, ATG9A, ADIPOR1, CSNK2A1, HDAC6, ACP5, RAB2B, HOXB6, FCGR3A, TRIM41, KRT1, STAU1, MTMR14, BCR, SNX3, MRPS6, FIBCD1, CDC34, CHIC2, NME4, XPO7, FXYD5, FAM219A, PSTPIP1, NINJ2, HPS1, CABIN1, ATP1A3, SLC14A1, WIPI2, VWA3A, GHITM, MKLN1, FOXO4, SLC6A8, OR2W3, ZNF594, TMEM86B, GUCD1, WDR26, SVBP, MARCHF2, ADRA2C, KIR3DL2, UBE2O, LY86, SLC38A5, GJC2, TASOR, RBM41, PAG1, MAP4K4, NACC1, MKRN1, CADM2, COL8A2, DPYSL5, CDIPT, CARM1, TRAPPC5, GDI1, FAH, NR1D1, PITHD1, CHD8, PDRG1, CRAT, ELOF1, IER3, CLCN3, ZNF296, STX10, MTSS1, DCAF6, JTB, WNK1, WDR89, CISD2, MOSPD3, GFRA4, SH3BGRL3, PPP1R11, PMEPA1, ACP1, TERF2IP, R3HDM4, PNP, PRDX6, ARF4, REPIN1, YIPF1, EIF5B, PKN1, TANGO2, SLC25A23, CASTOR1, COX6B1, PPM1B, HSD17B12, SMPD2, PCBP4, CCM2, ARFGAP1, NPM1, TTC32, KANSL1, TCEAL4, TUBB4B, UROD, SUCLG2, MICAL1, PSMD4, PTPN7, CCDC93, TPRA1, TFDP1, DEFB108B, BNIP3L, FXR2, PRKCZ, DCAF12, ZNF280C, PTK6, ZDHHC12, JUND, PHLDB1, TAX1BP1, GRAMD1A, RETREG2, RABAC1, MGST2, ISLR, FBXO7, RGS10, LPCAT3, SPICE1, KAT2B, GADD45A, MAGEL2, GFOD2, MSI2, ELOB, ILK, ATP5F1E, FCRL2, TM2D3, RAP1GAP, AP2A1, POLL, SMOX, CUL4A, KLHL22, RAB40C, TNIP1, ALAS2, MAP2K2, SRSF8, PPP2R5B, ACP4, SCAF11, SYF2, CES3, UBB, ZBED5, LYPD3, ISCA1, PEA15, SIPA1L3, PIP4K2A, C17orf100, EPB42, EIF4EBP2, METTL22, NPRL3, IGF2BP2, BDNF, RNF40, ACTRT1, CORO1B, SLC4A1, GYPE, SH3GLB2, SRRD, ADRA2A, USF2, HBE1, MYO18A, RAP2B, RMC1, PANK3, NCAN, ICAM2, YIPF6, PDXK, FZD7, GSR, MPC2, GDE1, PRR5, HDGF, NFIX, EIF3B, BCL2L1, TRIM10, GABARAPL2, GPR146, VWCE, VIPR1, RAB24, GNPTG, TSPAN5, TARDBP, ATOSB, FAM177A1, MAF1, C1orf54, FAM20B, HOXD3, ORMDL1, SLC38A2, F2R, GUK1, FKBP10, SLITRK1, PKNOX1, RTEL1, TMEM175, SLC25A14, CDKN1B, RAP2A, SLC8B1, UBAP1, EIF2AK1, TENT5A, FOXO3, HIVEP3, MCOLN1, SLC25A37, GIMAP2, AP1S2, CYSLTR1, TRIM44, VTI1B, RBM22, SESN3, EXOC1, CA1, REEP5, BPGM, NUCB1, PARVG, STOM, ARPP19, MBNL3, STRADB, YOD1, NTAN1, FHL2, AVPR2, SHB, NFE2, SMG6, RAB3GAP1, CCNT2, GNAS, RNF213, ISCU, ANK3, HMBS, DDB1, BCKDK, UBE2D3, TMBIM1, SAMD15, UBE2W, SAP25, COPS3, PINK1, EMC3, PA2G4, SEC11A, EIF1B, NECAP2, FCGBP, ZNF576, GLRX5, PRDM9, SMIM24, DPF1, CMAS, E2F2, TMEM158, ARHGAP11A, ALDOC, PTMS, UBE2H, DNAJA4, GRM2, IFIT1B, SENP7, TENT5C, MAP3K11, ARL6IP6, RNF123, HBG2, ESPN, RASSF4, SUN2, ARHGAP33, SMIM1, CCDC33, GCH1, BTF3, TYK2, GMPPB, UIMC1, ORMDL3, CYSTM1, HCST, FGF23, RASGRP2, YBX3, IGFBP1, SIAH2, DAP, RAB3IL1, AHSP, MLKL, DEGS1, SEMA6B, KDM4B, SNCA, TBC1D10B, BAG6, TPGS2, WDR13, MARCHF8, DDX5, SMARCA2, AKAP19, NME2, CHPT1, RPS6KL1, HPCAL1, TMEM59, GSPT1, MIMS2, EIF1, CA2, GNA12, GYPC, TBC1D22B, SLC30A3, DLGAP1, TMEM63B, UBE2M, ASTN1, UCP2, ARL17A, WDR45, FAM89B, YY1AP1, ZNF580, GBGT1, CYTH2, ABCA1, NSUN3, PHB2, CYB5R3, TGM2, SNAPC2, PCTP, C19orf25, ACOT9, YTHDC1, KIAA1958, DNAJB2
Column: pntd.0005123.s006.xlsx-Sheet1-Unnamed_4
Caption: and/or pathway maps described in Table 2; genes composing specific modules are detailed in **S2 Data**  Co-expression gene modules identified by WGCNA.(XLSX)  Click here for additional data file

Genes (52): DDAH2, CDK2AP1, CACNG6, OXER1, PAQR7, SORD, DUSP23, PAGR1, RNASE2, DOK2, ZNF324, MYO15B, ADGRE1, RNASE3, PTGDR2, GFOD1, IL5RA, RAB37, OLIG1, MYB, SSH3, CLC, CD24, VSTM1, HYAL3, GFI1B, CEBPE, SPNS3, SUOX, TFF3, GCHFR, ZBTB42, LGALS12, PNPLA6, ACACB, CFAP119, FYN, BRI3BP, TMEM216, OLIG2, EEF2K, MFNG, ADGRG5, HRK, RRBP1, BTBD6, PYROXD2, SOCS2, SLC29A1, UHMK1, LFNG, CORO2A
Column: pntd.0005123.s006.xlsx-Sheet1-Unnamed_5
Caption: and/or pathway maps described in Table 2; genes composing specific modules are detailed in **S2 Data**  Co-expression gene modules identified by WGCNA.(XLSX)  Click here for additional data file

Genes (63): HNMT, SLC7A1, GAPT, PCED1B, AXIN1, LST1, DAPK2, CHST13, NRROS, AGTRAP, DPEP2, PLCB2, RNF166, RHOB, ARHGEF3, RGS14, TNFSF12, PITPNM1, XKR8, ALDH3B1, ADAM8, ADAM19, RHBDD2, SERTAD3, PCM1, TRIB1, PRKCH, FBP1, STK39, MAT2B, LAMTOR4, MID1IP1, KBTBD11, FHL3, STXBP5, SGK1, CD300LB, TBC1D31, SPINT2, AKT1, DOCK10, ATP2A3, S1PR4, CAMK1, PRKCQ, SMC4, CORO7, TOR4A, LSM10, COLGALT1, HK3, SIGLEC10, IFI27, CCR3, RARA, DSC2, CTDSP1, MARCKSL1, FES, KCNK6, INPP5A, STARD10, ARRB1
Column: pntd.0005123.s006.xlsx-Sheet1-Unnamed_6
Caption: and/or pathway maps described in Table 2; genes composing specific modules are detailed in **S2 Data**  Co-expression gene modules identified by WGCNA.(XLSX)  Click here for additional data file

Genes (51): H2AC20, APOL2, TIMM10, H2BC12, H2AJ, CALHM6, XRN1, SOCS1, PSME1, AIM2, PSTPIP2, MT1A, STAT1, GBP2, SIAH1, FBXO6, SMCO4, SP140, WARS1, BAK1, ACTA2, MT2A, FCGR1A, ANKRD22, FAM111A, PARP10, GBP4, H2BC5, SCO2, CEACAM1, VAMP5, BST2, SEPTIN4, MYOF, PSME2, LAP3, SERPING1, PPP1R2, SERTAD2, C1QB, CERK, TAP1, BATF2, BRSK1, GBP5, MOV10, LHFPL2, GBP1, UBE2L6, RHBDF2, DHRS9
Column: pntd.0005123.s006.xlsx-Sheet1-Unnamed_7
Caption: and/or pathway maps described in Table 2; genes composing specific modules are detailed in **S2 Data**  Co-expression gene modules identified by WGCNA.(XLSX)  Click here for additional data file

Genes (124): CXCL10, TOGARAM2, IDH2, NUP37, PITPNC1, APOL3, CENPM, ITM2A, YARS1, PRDX1, CDCA7, APOBEC3H, PSMC3, TYMS, HMGCS1, RAB5B, ADCY3, CDCA5, STIP1, PSMB2, PRF1, UBFD1, CRYZ, PTPA, TUBG1, HAVCR2, ACP2, ASCL2, TUBB, MTHFD2, PSMB10, PSMB6, MT1E, DUSP5, NUDC, PCNA, NDUFAF3, NBPF11, HSPA4, PSMB7, POMP, CAMK2G, AKAP17A, CASP3, PSMA5, RRM1, GTPBP4, HSP90AA1, RFC4, DNAJB11, LDHA, CBX7, TK1, CBLB, ACOT7, GZMB, HCFC1, PAICS, PSMB8, SDHA, GPR183, TUBA1C, SETBP1, LMNB2, SGSH, CD38, CKS1B, GART, SAR1B, LAG3, CD44, ACP7, LDLR, RCN1, WDFY1, TUBA1B, UBE2C, DDX39A, AK2, CCNF, ABCF1, PARP3, NUSAP1, PSMC2, RANBP1, PARP1, FEN1, FABP5, CCNB2, GINS2, MYL6B, ATP5F1B, UBE2S, GAR1, CDC20, MCM4, GSDMD, NME1, SCD, IFI27L1, PTTG1, STMN1, PLAC8, CALR, CAMK1D, CCL5, PHGDH, MCM6, DDIT4, ANXA1, TPK1, REC8, GAS6, HMGB1, CTLA4, ATIC, CNDP2, PRC1, HSPD1, FKBP4, PSMA4, H2AX, BTG2, AARS1
Column: pntd.0005123.s006.xlsx-Sheet1-Unnamed_8
Caption: and/or pathway maps described in Table 2; genes composing specific modules are detailed in **S2 Data**  Co-expression gene modules identified by WGCNA.(XLSX)  Click here for additional data file

Paper: PMC5102635 (part 1 of 2)
